Source: Rummagene, which extracts columns of genes from supplementary tables. Genes are given as human symbols even where the study used another organism, and not in the table's order.

Genes (1982): ATG7 RASAL2 MEOX2 NOS1 ATAT1 ARMC3 HLA-DPA1 ZNF365 IMPG2 TNXB ADAM12 TSBP1 FRMD4A CCL21 MYCL ITGAL ZKSCAN3 CPEB4 NFIA PLCE1 BCL11A ZNF274 AGO4 AIRE RAPGEF5 ZNF185 NMT2 ARHGAP18 CES1 BMP4 CCDC148 SPAG16 THEM5 MSRA PREX1 OSBPL6 RAD51B TFDP1 ALPL REEP1 CYP24A1 DOCK4 CD84 TMEFF2 LUZP2 CUL9 CLNK NWD1 ITIH1 NRXN1 RIPK4 DSG3 LRRFIP1 VIL1 GRID1 SLC11A2 SHISA6 DDX50 FOLH1 MEAF6 PVR PALB2 KHDRBS2 CEP89 TMCC3 IL25 LAPTM4B MYOCD CNNM2 RNPEPL1 NEURL1 ZNF302 GDA C8A CDS2 GRB14 FAT1 SGCD SLC2A13 CSGALNACT1 NRF1 MPC2 SLC14A2 C1orf174 AMBRA1 SNX7 LNPEP KCNMA1 RASGRF2 OPCML TRMT6 APOE GSN MLN IL13 PLEK SAE1 TGFBRAP1 PSD3 TLE4 OSBP2 C1GALT1 RIPK2 TMPRSS11D TSPAN5 CCDC158 PTPN22 PCNX2 IQCE ZMAT4 PPP2R2B TNRC6C PPP1R10 RIIAD1 NMNAT2 PON2 ANK3 ABCA7 GTF2H4 CCSER1 ALPK1 ARID2 PIK3C2A ARAP1 ZRANB3 PDE9A GBP3 PLS1 HLA-B PER3 CSNK1G2 NAA10 RCHY1 MYH9 GPX6 FMN2 NFIX STAP1 LBP TNFRSF1B ZNF217 CD58 CYCS GRM7 ZNF665 GAK SACS ZPBP2 CTNNA3 PRR3 GFRA1 RAP1GAP TSPAN9 EHMT2 ATXN7L2 SNRNP48 RORB CRTAC1 MCM8 CASP8 GPSM3 ZNF805 IL2RA UTP3 UNC5C IQSEC3 GRIN1 PKHD1 TIAM1 GABBR1 RREB1 MAML3 CFHR1 KCND2 TRIM26 DRG2 ITGAM RXRB ATG5 HIVEP3 NUTF2 INPP4A CCHCR1 AIF1 NFKB1 EIF2AK3 ATXN7L1 NAT2 ENAH EPS15L1 CLASP2 ROR1 RANBP3 PTPRN2 RAB5B AR FBLN1 DHDDS NOTCH4 BANK1 DCUN1D1 SLC23A2 VAV2 IFT88 TYW2 SCAND3 ZNF175 CTC1 XKR4 ZNF165 TFCP2 DCAF6 TCF19 SNTG1 VPS52 EFR3B IFIH1 DTNBP1 CCR5 PKNOX2 IL6R ACOX1 NT5C2 INAVA ARMC9 CCM2L AKNAD1 NCAN BTNL2 PRKCA SFTA2 ACOXL DAP3 TRIM15 CHODL DHX16 FAM117B GRK5 DENND3 GJA8 TFAP2C DGKI NPY MEIS2 CERKL SKAP2 PHACTR3 BTBD16 DHRS3 NOD2 GDAP1L1 ELMO1 SCG5 CD40 STXBP5 ANLN PREX2 ARAP2 BCL3 TFDP3 COL27A1 PRRT1 MSI2 PON1 ZNF512B C6orf136 DMD C7 ZFAND3 CDH22 BAZ1A CDH8 SDHAF4 ARHGEF12 KIAA1217 SLC2A14 RSPO2 CTBP2 PCSK5 LTB TLR10 IKBKB SLC6A20 GPR176 DCUN1D4 GRIK5 SLC35E1 GMCL2 NCOR2 NT5C1A GEMIN7 TAFA2 ARHGEF28 RTKN2 ZNF544 STK32A CDC45 TERT ANXA3 CTNNAL1 MAPK1 ZSCAN12 SORBS1 GPALPP1 RAB29 HSPA1B NHSL1 SLC27A6 CACNG2 ALS2CL PRAMEF12 PARD3B USP35 TAOK3 SLC24A3 CCDC81 APOM PHF7 PSMD14 TMEM243 PNLIPRP3 RBMS1 CD53 CACNB4 RNF4 ESR1 PRSS3 SULF2 IFT172 DCHS2 TBCD PRKCQ UTP25 CELF4 AFF1 COQ8B NAA25 PLEKHA3 TPTE2 CA10 ADAMTSL3 SMARCA2 ZNF320 LY6G6F MBOAT1 CNTN6 ALCAM USP43 PRR5-ARHGAP8 GRIN3B BICC1 LY6G5C ANO2 PISD BSPRY SPCS1 WDR54 PPM1F TRIO GRID2 RGS7 CCDC170 DHDH DENND1A NQO2 PIWIL4 EPHB1 SGCG CTNNA2 PRORP SHD LMOD3 MLANA THTPA KANSL1 PARP15 MATN4 ICA1 DSCAML1 ZFP64 HLA-G HLA-DOA PRICKLE1 HIP1 ANO4 NLRP11 THSD7B ADAMTS17 IRF8 SPOPL IL2 SYN3 SRGAP3 LPAR3 SLIT3 CYP2R1 SETBP1 SATB2 SLC25A12 CAND1 PECR UQCC2 BPTF CADPS EXOC6 GAS7 ANXA11 EVI5L STK36 TNNT3 CARD14 ITK BPI PAK6 EPHA1 PLCB3 FRMD3 ERG FILIP1 TENT4A POLN PDE1B MPHOSPH9 NEDD9 CNTNAP5 CD44 KLF12 CRLS1 NSF CRHR1 UBE2I GPC5 TRPM3 AUTS2 KIRREL3 FAM151B STXBP4 SLCO3A1 A2M N4BP1 MYO10 CMIP HLA-DMB VSNL1 GRIN2A BAZ1B TSPAN18 LAMA3 CEACAM16 CLUL1 OAF ZBTB46 NEK7 RNF146 GTPBP3 PDGFRL KSR2 PITRM1 IFNL2 PRNP SLC25A21 MYH11 SERPINB8 INSIG2 TNFAIP3 ABHD16A GPR161 EPB41 SPRED2 YWHAG EBF2 SLC22A11 MYNN ZNF197 KIF1B ATP11C MACC1 BTN3A2 RNF175 PRKCD ACP7 TOMM7 ZFP36L1 TAP2 RPGRIP1L ERBB3 DOK6 ADAMTSL1 ALDH2 COL21A1 BRD2 SUSD1 COG6 PKD2 KNDC1 MPV17L2 BMPR1B PARD3 SPEF2 CCNQ DYNC2H1 ZNRF3 OR2H2 TRMT9B ALOX5 GBA1 BTBD1 CLCA4 PPA2 COL26A1 STAT2 IL2RB IL7R SPANXN3 TYK2 KMT2D ATF6B KCNK3 HAAO SP4 SLC39A8 LAMA2 EXO1 RASL11A SHISA9 HCN1 FOXO3 PDE7B OASL MGAT5 STK39 AKAP6 CR2 LRMDA MXI1 AKAP13 TOP6BL CHUK ABCB1 TMC1 CD47 KATNAL1 NCKAP5 NEMP2 DNM3 PTPRF POLR1H C3orf70 REL LDLRAD3 CARD9 SEMA3A MCCD1 SDK1 SNAPC4 FER1L5 PCDH15 NCOA5 RAI1 KCNJ4 MT1M PSMB8 STK40 DAB2 ZFYVE16 GABRB3 TNP2 HLA-E SGCZ CAB39L MS4A4E PRKAG1 SH2B3 ADH1B FGF14 LRRK2 NRM ERICH6B SLC6A11 MS4A6A NPHP3 E2F3 PIP4K2B FUT2 PGM1 IL1RAP RNF213 CDK2 PUS10 LTA4H SIAE CSF2RB GNL1 RPH3A FLG SOX13 LTBP1 CEP112 ALDH1A1 GATC ITGA11 RNF114 MFHAS1 PRR14L ETV6 GKAP1 VWA8 MKLN1 LEKR1 WIPI1 RPS6KA4 PRKG1 FEZ1 SPOCK1 POU5F1 CR1 EDARADD ZC3H14 ULK4 MAGI3 PPARGC1A RBM28 BCL11B LHX6 KIF6 DAB2IP CAMTA1 CNTN4 DCDC2C ATG10 ASAP1 ENOX1 EMP2 GRIK2 MMP16 SLC5A12 IGSF23 TIMMDC1 SHBG GNAI3 FHOD3 MUC7 GLI3 LMBR1L AP3B1 PM20D1 TRIM2 FUT9 SYT9 IL10 PLEKHG1 TGFBI SHC4 SLCO2B1 SULT6B1 IL34 SLC6A3 XPNPEP1 CERS6 STK32C ZBTB16 GCK ATRIP DVL3 MMP24 TMEM51 RSRC1 SEC24D OR5M1 EXOC4 BLTP3A NCK2 MBP CTSH PDZRN4 PRRC2A PPP1R9A ATP8A2 CD226 ATP6V1B2 SLC30A7 SLC44A3 ERAP1 CAST HSDL1 PPM1M AGBL3 KALRN COMT SLC35D4 ROBO1 ME3 IL23R RNF39 LPP PNMT SLC16A12 PPP2CA IGF2R DEPDC5 NFKBIA SLC39A11 SLC9A9 APOA5 MS4A3 IL10RB PITPNM2 ZNF423 THSD4 GAB2 TMEM150C NOP58 CNTN5 DDX60L RHEBL1 MDM4 IL21 ST8SIA2 CDH20 GRAMD1B LEMD2 WDFY4 MYO9B TTLL9 SLC45A3 DGKH CFDP1 SIRPB2 NRG3 TSC1 TOGARAM2 PPARG LYST MAST4 FRMD4B ZNF285 ZNF257 DPP4 CPAMD8 PRR15L CD247 ZNF451 DSC3 KCNN3 TMPRSS11A ZNF787 PBX2 FGF20 TPH1 HSPA14 HLA-DOB DKKL1 GPM6A SLC15A4 TMPRSS15 IRF7 USH2A TTC7B POLR1D ATP10A MPZL1 LY6G6C FA2H IL15RA APLF UBASH3A BCL2 TMEM108 MYT1 FAP SORCS1 RPS6KB1 AGBL4 SVEP1 PRDM11 LMAN2L SNCA FCGR2A OR4A15 FCRL3 ATXN1 EVI5 PRKCE CNTN1 SLC50A1 TOMM40 LIPC MMEL1 TH PCK1 SLC9B2 IKZF3 LAMP3 DTD1 LYN FOXP4 ICOSLG GALNT17 TAPBP FSTL4 ANGPTL6 GLT8D1 APP SPNS1 TSFM RYR3 PAG1 TRHDE FRS3 GALNT2 PSMB9 CYFIP2 WNT7A BICD1 PGAP2 PTBP2 FCRL1 ZNF710 HIP1R NTRK3 TAOK2 ADGB ABCG5 ETFA CIMAP1B GPANK1 KDM6A HIGD1C KCNS1 PPP2R2C ZC3H3 CRACDL DIAPH1 TLR7 NPAS3 LEF1 MYT1L HLA-DQB2 RING1 KIF11 MAGI1 UBXN4 PXDNL LRFN5 ZNF615 PRRG4 CACNB1 ACE LEPR NSD3 HPCAL1 ALPK2 MAB21L4 MLIP CHST12 RERE CHN2 ATXN2 TMEM163 BMP5 GADD45A FAM47E SPSB1 IL12B ZNF280D UST UNC13B NISCH YAF2 PC PTPN1 IFNL3 RALY PSMB2 RNFT2 AQP9 PCLO FOXK2 AK8 CACNG3 MCC C6orf15 CD33 CHGB NADSYN1 TRANK1 NPAS2 ANK2 UBE2K MECP2 GON4L WHR1 SNX2 C9orf72 IP6K3 MAN1A2 ZMIZ1 MYOF PDZD7 COL1A1 HEATR4 PRDM16 CLU TPK1 CTNND2 CFHR3 DZIP1 NTNG2 EPHB2 WSCD2 CUX2 SPINDOC GMDS ITIH3 TSPAN8 ACAD10 ANO10 BRWD1 TBC1D1 ANTXR2 RARRES1 OR12D3 CD244 RAVER1 TMEM39A MUC21 LGALS4 BRAP QTGAL DNAH11 SLC4A4 PLD4 PTPN21 DENND10 ZSCAN23 PGBD1 KCNB2 SNORC IL18 VWA7 ANKS1A CKAP2L HLA-DRA TMEM187 SPDL1 DNM1L MOG HPCA EIF5B HMGN4 C12orf56 NTRK2 CADM2 C1QA ZNF229 ANO9 RPS6KA2 ABCG1 REEP5 KCNJ11 PDXK GALNT18 HECTD4 ARRB2 SLC28A1 ARHGAP31 PLEKHA7 APOC1 SREBF1 ACBD6 MBD5 GALNT13 PDE7A INTS7 FLNC CREB5 MYOM3 CACNA1D TAP1 TNFRSF1A CLEC16A CCDC141 KIFAP3 ARHGEF3 CD101 RGS6 DAB1 TENM3 MS4A2 CMTM8 FAM167A LNX1 MTFR2 TG LMO7 AHCYL2 SEMA3D MANBA ZFPM2 OR51I2 SLC2A9 RASGRP1 TMT1A RGS14 EPHA4 PDE4B MYL2 CDH6 CFH TBCE IRAK1 SRGAP1 ARNT CHST10 RAC1 CENPU TENM4 TRPV3 TAGAP RIN3 NALCN HLA-DMA TATDN1 CLPTM1 DDR1 GATAD2A COL22A1 SDCCAG8 MGST1 PPP1R1C TRPS1 GLIS1 RGS5 DNAAF1 LAMC2 SLCO1C1 PRSS55 NT5DC3 TMEM63C EFHD1 IL33 CETP YEATS2 NEK4 COPRS NRCAM CALN1 NTNG1 SEM1 MCM6 NLGN1 NLGN4X PSMC3 ETV5 PTPRS OLFML2A PRF1 ZHX2 SHKBP1 TRIM9 RAET1L GCKR MAEA ACSL6 SFXN1 FBXO36 GNG4 MGLL TBC1D15 NRDC RASSF5 SLC17A3 CLIC1 CENPC DUSP14 PCNX1 MDGA2 TOX3 FXR1 SPC24 IFRD1 CAPN6 C7orf57 OAS3 ZEB2 SEL1L2 POM121L2 SUN3 HDAC9 LRRC20 STT3A DDA1 REV1 FJX1 MMP12 ELF1 TLR1 CNNM4 KANK1 CNKSR3 BCAM SH3YL1 HNF4A CNTNAP2 THSD7A KPNB1 IL1B NFE2L2 COL11A2 CTSF MTSS1 PIGL IL12RB2 CNOT6 LHFPL3 ATF6 GSTM3 FXR2 UBE2L3 TLR6 RASAL1 AHI1 ACHE THRB CYP3A4 DOCK5 PLOD1 OR2J2 RAD21L1 TMTC1 METTL5 ACTMAP GJB2 TBC1D2 ST7L TUBB NWD2 NUP98 CAAP1 RPSA2 FAM107A SLC71A2 CCR2 BAX CLSTN2 CUX1 MAGI2 EXOC5 YDJC GRXCR1 NOTCH2 DNM1 FTO CAPSL PSMA4 TMEM116 ZNF668 IRF5 DMRT2 TCF7L2 FEZF2 CPNE4 TRPM2 MOBP NRIP1 PSD4 STK11 CLIC5 CCDC122 C2 DPP10 HPSE2 CARMIL3 CELF3 SLC6A1 DRD1 GRIP1 ZFAND6 OAS1 YKT6 CACNB3 NOS2 TACR1 SUMF1 SLC15A2 SUPT3H PPIP5K2 FAT4 CD6 APOLD1 HLA-DQA2 TCERG1L DTX1 ADGRV1 CSMD1 OR14J1 SYNGAP1 PADI4 LRFN2 ARNT2 OLA1 SORBS2 BABAM1 FBN1 SP110 SCUBE1 TNKS ETS1 PLD5 MGAT4A NCF2 NECTIN2 ABCG2 FRMD6 USP12 GNG12 ACSM1 SLC44A4 ANO6 SMC5 OXTR UBAC2 PELI3 GSTCD IMMP2L SPPL3 NLRC5 KCP DDC CHN1 RDH13 FHIT USB1 AKAP9 SKIC2 SESTD1 FLOT1 CXCR5 CCDC88B ABCA1 STUM CLEC2D IL10RA RAB5C TRDN CRLF1 MOB3B UCP2 ANKRD55 DYSF EIF2AK4 SLC4A7 CPVL NELFE MICA SRR FYCO1 TRIM10 COLGALT2 PLEK2 CUEDC1 PLEKHG5 XKR6 IDE EHD3 ADAM23 SUGP1 INTS4 NRXN3 SPHKAP GABRB1 RORA RBM15B CTCF EFCAB11 RNASET2 WT1 CNOT3 GPC6 IL16 LRRC36 EIF2S2 MBL2 ZBTB38 SCN7A ADAMTS14 EIF4EBP2 EFNA5 CCL13 DPH5 ZSWIM6 PLA2R1 MERTK TGM7 CCDC60 PPP1R3B LARGE1 WNT3 BST1 LRRC1 PKD1L2 ACER1 EIF3A FARP1 STAMBPL1 NPTN COL1A2 POGLUT1 TAFA5 ARHGAP27 TXNDC9 PRMT8 ADGRG6 BATF ITGB5 HNRNPC ZNF714 SLC22A15 NAALADL2 GLIS3 CALHM1 FBXO17 REPS1 UNC13C ABCC2 RPS26 UNC13A LIPG UBD NCOA7 KCNK16 CBLB FHL2 TGFBR2 MAML2 SPTBN1 DOCK3 MTNR1B ZNF92 UVSSA BBS1 SLC39A13 FOXA2 BCAT1 CNOT2 LRP11 GSG1L CCDC62 ATM IGSF21 AANAT TP53INP1 TOM1L2 PDE11A TRIM31 FLI1 DNER CDKAL1 NUBPL SELP GRIA1 SLC35F4 PHACTR1 EFCAB8 DCC CRP DGKQ ACP6 STAT4 NFKBIE SYK SANBR MCCC1 CACNA2D1 SLC22A3 IL1A ERBB4 PPP1R11 CNTFR FAM110D SPATA2 SERINC2 KLHL42 CENPV ARRB1 CIT MYO3B ST8SIA5 PDE2A PLAA PHOSPHO1 GSDMB TECRL ARHGAP44 ADAM30 MAOB ABCG8 ZNF577 ZNF518B GRM8 COL25A1 RNLS STX17 SEMA5A LGSN TPH2 CNR2 PIK3CD UNC5B CNKSR1 ITPR2 CSMD2 CPED1 TENM2 PDGFD KIF21B MRM1 SIRT1 SLC43A2 HNF1B TRIM27 PSORS1C1 REV3L SVIL ZNF536 VPS33B ZKSCAN8 RELN KDM4C TDRD10 BTN2A2 DRD3 ZKSCAN4 CASK MYO5B TIAL1 PCDH11X CAMKMT STAT3 RELB KAT2B ANKLE1 TSNARE1 EMSY ADGRL3 R3HDML KLHL3 RRP15 PALLD ABLIM2 ATP8B3 WFS1 BRF1 RBFOX1 CAMSAP2 ADCY3 LTBP2 AGAP2 PIEZO2 EPO ATP2A2 SMIM13 STAU2 RIT2 KCNJ6 EXOC3L2 SMYD3 UBASH3B CMPK2 LYPLAL1 CEP43 MEGF6 ZNF648 GCH1 RSAD1 SPTLC1 GARNL3 WDR1 RIMS2 NGFR C5 CACNA1G RYR2 ARHGAP4 CCDC33 SAMSN1 TAF1C ADAD1 ECT2L CBX2 NTM MBNL2 ZNF138 AGAP1 SNX30 CD2AP DQX1 LST1 SERPINE2 KIAA0040 CASP3 TSLP HNF1A GRM5 MPIG6B SYN2 MRE11 IGSF9B MTHFD1L VKORC1 DLC1 PTPRD ICOS TM9SF2 UTRN TNIP1 TYR IKZF4 HSPA1L DYTN CADPS2 CDC123 LSM1 PHF19 OSBPL3 BNC2 TNFSF15 SYNE2 TMEM175 DDX31 ST6GAL1 MUC22 ZNF385D CD5L HAT1 C3orf49 TDRD9 ITIH4 FMNL2 NUMBL PDCD1 PFKL UBE2E2 FER1L6 CDHR2 GRK6 TLL2 HSD17B13 HTR2A SLC9C1 ALPK3 CFAP221 C1orf141 PPP3CA DPY19L3 COX7B2 ICAM1 LRP1B MROH2B NKPD1 RXRG OLFM3 HOXB1 MRPS18A SIMC1 ZFHX3 IRF4 LRRC7 BCL9 DNAH8 RAB25 LACC1 HRH1 RENBP DSCAM PTPRK CFB STEAP1B ARHGAP26 GRIK1 MACIR ANK1 TXNRD2 ECHDC1 LPCAT1 CEP135 BAD KIF5B CRACD ZNF112 GTF3C4 PLXDC2 STK24 SLC4A1AP MCPH1 SRSF4 SLC41A1 ARID5B ITGAE FBXO15 CRYBB1 SORL1 TF PPP2R5C BLK ENDOV CDIP1 ADCY5 NOS1AP RASIP1 FREM3 RALBP1 NRG1 MDN1 PPP1R37 HYCC1 CYP2E1 AGTR1 CDKN1B IGLL1 CLRN3 CD69 TRAF1 RBMS3 CDH2 LY6G5B LHFPL6 MALT1 SNRPC BRI3BP NFKBIL1 HCFC1 PPP1R18 NELL1 KCNQ1 PCDH9 GAB3 IL1R2 HLA-DQA1 PRKCH BLTP1 EXTL1 CDKN1A GLP1R FRAS1 KIF3C SLC9A5 KCNQ3 AXDND1 PMP2 LRAT RIT1 GUCY1A2 EML5 IL22RA2 PPHLN1 TMEM132B BACH2 MMRN1 NRIP2 KIAA0513 POLE DIP2C NT5DC4 DNAH2 AAK1 SOX5 DAO CHSY1 RASGRP3 MCTP1 PLEKHM1 NAV2 PIK3C3 STARD13 PPARGC1B CNRIP1 TRIM40 PFKFB3 LCT UGT8 FAM174B MUCL3 SNRPA MAD1L1 RTN1 AGER ARHGAP10 ZNF639 ZBTB20 VPS26A LOC400499 CACNA1C GCA ENTREP1 PXK CCDC83 NTF3 GREM2 MAP1B ZNF646 NUDT21 ADIPOR2 ARHGAP45 NR2F6 DKK3 ITPR3 RDH12 LRP1 MACROD2 PLAGL1 EGFR ZNF827 ELOVL6 HLA-DPB1 TNFAIP8 CDK1 NAPRT MADD ZFP57 ASIC2 ITGAX MXRA5 DAXX OCA2 DOCK2 RNF7 RNF212 NUMB TCF4 TNFSF14 CEP128 HHEX SLC8A1 SIRPG NDUFS1 GALNT14 STK32B ZNF239 LIN7A IGF2BP2 TMEM87B PNPLA1 RYR1 IFNL4 TNF CTLA4 ZFAT SELL KCNH7 PTPN2 POU6F2 PHRF1 SUPV3L1 ZNF433 SORCS2 TMEM132D SIAH2 TTC39B IFT74 MROH2A PLXNA4 GFPT2 NFYC ATP10D BIN1 PRKCB LPL MAN2A2 ZCCHC14 MYO18B PTPN11 ADAMTS2 SEPHS1 EXOC2 ADCK1 CAPZB CDC25B ACSM4 ANKS1B SMAD3 HLA-F SLC10A2 ABCC8 TGFB1 ATP2C2 CSK FLACC1 TRAF3 ABCA4 SLC17A1 ULBP3 PEX5L DMTF1 RPTOR C6orf118 SETD4 PBRM1 CDH13 BMP7 SOCS1 ALK C1S ASTN2 MET ZNF490 ENPP1 SLC17A2 TLL1 NCAM1 PALM2AKAP2 ITSN1 FMO3 TNPO3 PI4KA GCC1 PICALM RPH3AL CDK6 AAMDC SLC30A8 JAZF1 ELAVL3 MED30 ATRN INVS FOXO6 IFNGR1 SND1 PLCB2 MICB SLC16A7 ARHGEF2 ABCC4 CFAP43 SP140 SPPL2A LANCL2 VARS2 ACSF2 TACC1 RPRD2 NOL4 NUCKS1 MAPKAPK5 VARS1 DDN EML6 SPNS2 ADCY2 SLC35F1 MAPK10 FAM227B TMC2 NKAPL UPK1B FGFR2 FOXP1 KIF5A RSBN1 ADAMTS1 LAMA1 CHSY3 IL12A RXRA PPM1K ADH1C TBC1D22A TRIP12 CRHR2 XRCC5 ESRRG MDC1 SIRT3 SPTLC3 AGBL1 ROBO2 TMTC2 SLFN12 CLEC3A CPLX1 PHF8 PTPRG KCNIP1 COL19A1 NKAIN2 FBXL19 CAT MAP3K4 KLHL14 RIPOR2 UPP2 AMFR DTL TMEM245 CDON IMP4 MTHFR TANC2 CHL1 CCR6 XPO1 UHRF1 MAPT AK3 ODAPH ARHGEF11 GPNMB PELI1 OR12D2 TOX PRDM15 GIPR ABCB4 SLC2A2 ANO3 ZNF804A AGPAT1 EN2 PRSS35 ERC2 RUFY2 ADGRG1 SLC12A8 ABCF1 C6orf47 SPINT4 ST3GAL3 PRKN MPP7 THEMIS LMBR1 SASH1 ATP2B2 BAG6 PDE4D GRIA4 INO80D ZNF816-ZNF321P PEPD CD86 RBM17 BTN2A1 TBC1D4 FHDC1 SDC2 ANAPC4 TRPM8 PIP5K1C SYNE1 PTH1R CNTLN HHAT THADA CHKA EIF3F PIGT SLC7A10 SLC26A1 PNPLA3 NDFIP1 WHRN PRSS53 SACK1A IPO5 GIMAP1-GIMAP5 TNFSF4 WWOX WNK2 DAPP1 SETD5 HERC2 SYT17 TNFSF10 SEMA6A CCL3 LSP1 NSG1 PPM1H TOR1AIP2 TAFA4 EFCAB5
Column: pcbi.1004885.s002.csv--gene
Caption: Subset of VARIMED used in our analysis, with disease name, gene name, chromosome, and PubMed ID.(CSV)  Click here for additional data file

Paper: PMC4846031
